Source: Rummagene, which extracts columns of genes from supplementary tables. Genes are given as human symbols even where the study used another organism, and not in the table's order.

Genes (13): CDK4, CTNNB1, DLX5, FGFR4, FUT9, MDM2, MMP9, MSX2, PF4, SOX2, SRC, SYT4, TERT
Column: main.nxml-Table_2-Target

Paper: PMC11904542
